Paper: PMC8549210
Source: Rummagene, which extracts columns of genes from supplementary tables. Genes are given as human symbols even where the study used another organism, and not in the table's order.

Column: 12957_2021_Article_2411.nxml--Gene_Symbol
Caption: score (Fig. 4c). Next, turquoise and black module were chosen to further analysis. Total **1**  The specific information of 31 RBPsSIDT1A1CFIPO4DNMT3BQKIPPARGC1AMEX3ADZIP1TLR7RNASE1POLR1GRBFOX3DDX27RBM24PABPC3ZCCHC24IFIT2TLR8DDX60NPM2FBXO17ZC3HAV1LDQX1CELF3OASLCDK5RAP1PABPC1LTSEN2IFIT1AZGP1RAVER2
Genes (31): CDK5RAP1 MEX3A DQX1 SIDT1 IFIT1 CELF3 RBM24 PABPC3 DNMT3B OASL TLR7 DZIP1 IPO4 FBXO17 ZCCHC24 IFIT2 DDX60 TSEN2 TLR8 RBFOX3 POLR1G QKI PABPC1L RAVER2 RNASE1 PPARGC1A NPM2 ZC3HAV1L DDX27 A1CF AZGP1
